Gene lists read by software from the paper's tables and supplementary files (Rummagene). Names were converted to human gene symbols, whatever the organism studied; row order is not kept.

Genes (180): A1BG A2M ACAA1 ACAA2 ACADS ACADSB ACAT1 ACY1 ADH1B AEBP1 AFM AGT AHSG ALDH2 ALDH6A1 AMBP ANP32B APCS APOB ASPN ATP1A1 AZGP1 BGN BKGD BSG BST1 C1QA C1QBP C2 C4A C4BPA C5 C6 C7 C8A C9 CD14 CDH17 CEACAM6 CFH CFHR1 CLU CMPK1 COMP CP CPB2 CPN2 CTNND1 CYBB DCN DCXR DECR1 DLD DNAJB11 DSG2 DSP ECHS1 ECI2 ECM1 EIF4B EIF5 EML4 EPCAM EPDR1 EPRS1 ERP29 ETFA ETFB F12 F9 FAH FH FKBP9 FLNB GC GDF15 GGH GLUD1 GOLIM4 GPNMB H1-0 H1-2 H1-5 HADHA HDGF HLA-DRB3 HMGB1 HNRNPK HNRNPL HPR HPX HSD17B8 HSP90AB1 HSPA9 HSPD1 HYOU1 IGFALS ILF3 ISLR ITGAM ITGAX ITIH2 ITIH4 JCHAIN KARS1 KNG1 KRT18 KRT8 LBP LMAN2 LRG1 LRPPRC LUC7L3 LUM MARCKSL1 MAT2A MCCC1 MT2A MYH14 NHERF2 NOP56 OGN OLFM4 ORM1 ORM2 PABPC1 PGLYRP2 PHB1 PLD3 PLG PLTP PLXDC2 PON1 PON2 PRDX3 PRELP PRKCSH PROS1 PTPRC QSOX1 RCN1 RPL35A RPLP2 RPS14 RRBP1 SAA4 SERBP1 SERPINA1 SERPINA3 SERPINA4 SERPINA6 SERPINC1 SERPIND1 SERPINF1 SERPINF2 SERPING1 SFXN1 SGSH SOD1 SOD3 SPTAN1 SRSF3 STAU1 SUMF2 TF TIMP1 TIMP3 TJP2 TPP2 TPT1 TRAP1 TRIM28 TSPAN8 UBA2 UBQLN1 UGT2B15 UPF1 VTN XRCC5 YBX1
Column: mmc4.xlsx-9_Glycoproteins_in_Gr2-Unnamed_1

Paper: PMC12335997
